Paper: PMC12378236 (part 2 of 16)
Source: Rummagene, which extracts columns of genes from supplementary tables. Genes are given as human symbols even where the study used another organism, and not in the table's order.

Column: 41467_2025_62523_MOESM11_ESM.xlsx-Fig_5a-g-Unnamed_6
Genes (646): ABI2, ABLIM1, ACKR3, ACTB, ACTG1, ACVR2B, ADAMTS18, ADAMTS19, ADAMTS6, AFDN, AGPAT4, AGR3, AGRN, AKAP12, AKAP9, AMOT, AMOTL2, ANKRD1, ANKRD6, ANP32B, ANXA3, AP1M2, APLP2, ARF5, ARGLU1, ARHGAP33, ARHGAP8, ARHGEF16, ARHGEF19, ARID3A, ARL3, ARMCX6, ASAP2, ASGR1, ATP1A1, AURKB, AUTS2, BAMBI, BARX2, BBC3, BCAM, BCAT2, BCL2L1, BDNF, BEND7, BIRC5, BMP3, BMP4, BMP7, BTF3L4, BZW2, C12orf76, C1QL4, C1orf198, C21orf58, CACNB3, CACNG4, CADM1, CADM4, CALM3, CAPNS1, CARHSP1, CASD1, CBX5, CCDC14, CCDC34, CCKBR, CCNA2, CCNB2, CCNG1, CCNI, CD200, CD24, CD46, CD99, CDA, CDC20, CDC42SE1, CDCA8, CDH6, CDK1, CDK16, CDK6, CDKN3, CENPA, CENPE, CENPF, CERS2, CHCHD5, CHRM3, CHST9, CIRBP, CKAP5, CKS2, CLDN3, CLDN4, CLDN6, CLDN7, CLIC1, CLIP3, CMTM3, CMTM7, CMTM8, CNIH1, CNN2, CNOT7, COBLL1, COL18A1, COL25A1, COL26A1, COL2A1, COMMD6, COMMD7, COMT, COMTD1, COPZ1, COTL1, CPXM1, CRABP2, CRIP2, CSDE1, CSNK2A2, CTDSPL, CTNND2, CTSB, CTSC, CTSZ, CXXC4, CYB5A, CYB5R3, CYFIP2, CYP26A1, CYYR1, DACH1, DAPK1, DAZAP2, DBN1, DBNDD1, DCAF7, DCHS2, DCTD, DCTN2, DCTN3, DDAH2, DDOST, DDX39B, DENND2A, DGCR6L, DHCR7, DHPS, DIPK1B, DIPK1C, DLEU7, DMAC1, DNAJC10, DNALI1, DOCK4, DPP10, DSTN, DTD1, DUSP26, DYNLT1, E2F5, ECEL1, EDN3, EEF1A2, EEF1D, EEF1G, EEF2, EFEMP1, EFHD2, EFNB2, EFNB3, EIF2S3, EIF3F, EIF3L, EMB, EMC10, EMID1, ENC1, ENO3, EPB41L1, EPCAM, EPHB2, EPS8L2, EPSTI1, ERGIC1, ERGIC3, ERP27, ERV3-1, ESPN, ESRP1, EVA1A, EVL, EWSR1, EXD3, EXOC2, EYA1, F11R, FADS1, FARP1, FAT3, FBN2, FBXO17, FDFT1, FERMT1, FGF9, FGFRL1, FIS1, FKBP10, FKBP4, FOXA1, FOXA2, FOXE1, FOXP1, FOXP4, FREM1, FREM2, FSTL1, FUCA2, FURIN, FXR1, FXYD6, FYN, FZD2, GADD45G, GALNT7, GATA3, GATA5, GCA, GDI2, GGT7, GKAP1, GLCCI1, GLUL, GNAI2, GNAS, GNG10, GNG5, GOLIM4, GPC4, GPM6A, GRHL2, GSTM3, GSTP1, GYG1, GYG2, GYPC, H1-0, H1-10, H1-3, H2AZ2, H3-3A, H3-3B, H3C4, H4C3, HABP4, HAPLN3, HDAC1, HDAC2, HEBP1, HEPH, HHIP, HIC2, HID1, HIPK2, HMCN1, HMGA1, HMGA2, HMGB2, HMGB3, HMGCLL1, HMGN1, HNRNPA1, HNRNPUL1, HOXB2, HOXB4, HPN, HS2ST1, ID1, ID2, ID3, ID4, IER5L, IGDCC3, IGF2, IGF2BP2, IGF2BP3, IGFBP2, IGFBP5, IGFN1, IL1RAPL1, INF2, IRX5, ISYNA1, ITIH5, ITPR1, ITPRID2, JAKMIP2, JDP2, KCNMB4, KCTD12, KDELR1, KDM1A, KHDRBS1, KHDRBS2, KIAA1191, KIF20A, KIF20B, KIF23, KIF5B, KIFC1, KLF4, KLK6, KNSTRN, KPNA2, KPNA3, KRT18, LAMA4, LCMT1, LCORL, LDHB, LGR4, LHFPL2, LLGL2, LMCD1, LMOD1, LRAT, LRRN1, LSAMP, LSM7, LTC4S, LUC7L3, LY6H, LYPD1, MACROH2A2, MAD2L2, MAGED2, MAN1A2, MAN2A1, MAP2K2, MARCHF9, MARCKSL1, MCOLN3, MDFI, MDK, MED28, MEIS1, MEIS2, MEIS3, MEST, METRNL, METTL24, MEX3A, MFAP2, MFGE8, MID1, MIS18BP1, MKI67, MLLT11, MPST, MXRA7, MYADM, MYEF2, MYH10, MYH14, MYL6B, MYO10, MYO5B, MYO6, MYRF, MZT1, N4BP2, NAA38, NAALAD2, NAP1L1, NAT14, NCAPD2, NDST3, NDUFA11, NECTIN2, NECTIN3, NEFM, NENF, NHERF1, NHSL3, NICOL1, NIPSNAP1, NKTR, NME4, NOL4L, NONO, NOVA1, NPC2, NR2F1, NR2F2, NR2F6, NREP, NRM, NRTN, NSD2, NSUN7, NT5C3B, NT5DC2, NTF3, NTN1, NUAK1, NUCKS1, NUDT4, NUSAP1, OCIAD2, ODC1, ODF2L, OXTR, P3H4, PABPN1, PACC1, PAFAH1B3, PAK4, PALM, PAWR, PBK, PBX1, PBX2, PCBP1, PCBP2, PCBP4, PCDH18, PCDH7, PCDH9, PCGF2, PCSK1N, PDGFC, PDGFD, PDZRN4, PFKM, PGLS, PGRMC1, PHACTR2, PHB2, PIK3C2G, PIM1, PKP2, PLD3, PLEKHA5, PLEKHG4B, PLEKHJ1, PLEKHO1, PLPPR3, PLSCR3, PLXDC2, PNISR, PNOC, PON2, POPDC1, POPDC3, PPDPF, PPL, PPP1CC, PPP1R3B, PPP1R9A, PPP2R2B, PRC1, PREP, PRKAG2, PRKAR2B, PRKCSH, PRR36, PRSS22, PRSS8, PSME1, PTCH1, PTMS, PTOV1, PTPRU, PTTG1IP, PXDN, QPRT, QSOX1, RAB25, RAB34, RAB3IP, RAD21, RARRES2, RBM38, RBMS2, RBMX, RBP1, RCN2, RCOR2, RDX, RFX3, RGL3, RND2, RNF5, RSPO3, RTN3, SACS, SAE1, SAT2, SBK1, SCCPDH, SCUBE3, SDC2, SDC4, SEC11A, SEC14L1, SEL1L3, SEMA3A, SEMA3B, SEMA3C, SEMA3D, SEPTIN1, SEPTIN11, SET, SH3GLB1, SH3GLB2, SH3KBP1, SHC2, SHISA4, SHKBP1, SHROOM3, SIGIRR, SINHCAF, SIX2, SKA2, SKIL, SLAIN1, SLC16A3, SLC25A24, SLC25A3, SLC25A6, SLC29A1, SLC2A3, SLC34A2, SLC35B3, SLC35D2, SLC39A10, SLC44A2, SLC7A5, SLF1, SMAD7, SMARCB1, SMARCC2, SMC4, SMS, SNRPN, SNX25, SORBS3, SOX11, SOX13, SOX2, SOX4, SPARC, SPG21, SPINK5, SPINT1, SPINT2, SPMIP5, SPOCK3, SPPL2B, SSBP2, SSBP4, SSR2, STAC, STK24, STMN1, STRA6, STT3B, SUMO2, SVBP, TAC3, TADA3, TBC1D1, TCF4, TCF7L2, TEAD2, TEAD3, TES, TGFB2, THSD7A, TIA1, TIMM17B, TKT, TLCD4, TM7SF2, TMED9, TMEFF1, TMEM101, TMEM106B, TMEM125, TMEM132A, TMEM178A, TMEM256, TMEM54, TMEM9, TMEM98, TMSB4X, TMTC2, TNFRSF19, TNNI1, TNNT1, TOMM20, TOP2A, TPD52L1, TPGS2, TPM1, TRAPPC1, TRIL, TRIM24, TRIM28, TRIM44, TRIM59, TRIM62, TROAP, TSHZ2, TSPAN13, TSPAN6, TSPOAP1, TUBB, TUT4, UBALD2, UBE2C, UBE2E1, UBE2E3, UBXN1, VAT1, VCAN, VEGFC, WASF1, WBP1, WDR54, WDR86, WFDC2, WFIKKN1, XRCC1, YWHAQ, ZDHHC2, ZFHX3, ZNF277, ZNF428, ZNF462, ZNF503, ZNF664, ZNF711, ZNRF3

Column: 41467_2025_62523_MOESM11_ESM.xlsx-Fig_5a-g-Unnamed_9
Genes (635): ABCA2, ABHD11, ABHD14A, ABHD14B, ACADL, ACAP1, ACTR1B, ADAMTS6, ADAMTSL1, ADGRF1, ADGRG2, AGPAT2, AKAP12, AKAP8L, ALCAM, ANGPT1, ANGPTL4, ANK3, ANO9, ANXA2, AP1G2, AP1M2, APMAP, AQP3, ARHGAP29, ARHGAP42, ARHGAP8, ARHGEF19, ARHGEF3, ARL5A, ARL5B, ARL6IP5, ARSJ, ARSK, ASAH1, ASCL2, ASGR1, ATF3, ATG16L2, ATOX1, ATP10D, ATP11B, ATP1A1, ATP1B1, ATP2B4, ATP2C1, ATP5ME, ATP6AP2, AUH, AUTS2, B4GAT1, BACE2, BASP1, BBLN, BBS12, BCAM, BCL9, BDH2, BLNK, BMP3, BMP4, BOC, BSPRY, BZW1, CA10, CALB2, CALML4, CALR, CAPN10, CAPSL, CBLC, CCDC3, CCDC74B, CCDC8, CCDC80, CCDC85A, CCL19, CCL25, CCN2, CCNG2, CCNL1, CD36, CD8A, CDA, CDC42EP3, CDC50A, CDH1, CDH26, CDH7, CDIPT, CDKL5, CDKN1C, CDS1, CELSR1, CERCAM, CFB, CFD, CFLAR, CGN, CIC, CIRBP, CITED2, CITED4, CLDN23, CLDN3, CLDN4, CLDN6, CLDN7, CLDN9, CLINT1, CLSTN3, CNR1, CNTN5, COL18A1, COL4A1, COL4A2, COMT, COXFA4, CPNE2, CPT1A, CPXM1, CPXM2, CPZ, CRABP2, CREB5, CREG1, CRELD1, CRIP2, CRYAB, CRYL1, CST3, CTNNA1, CTNNA2, CUX1, CXCL1, CXCL2, CXCL3, CXXC5, CYSLTR2, DAB1, DCAF11, DCDC2, DDIT4, DDRGK1, DEAF1, DHRS2, DHRS4, DIAPH2, DIPK1B, DIPK1C, DIRAS2, DKK3, DLGAP1, DMKN, DMRT2, DMRT3, DNAJC10, DNMT3A, DNPH1, DOCK9, DOK6, DPH1, DSEL, DSP, DTNA, DUSP26, DUSP5, DYNC2I1, DYNC2LI1, ECE1, ECHDC2, EFEMP2, EFNA1, EFNB2, EGR2, EGR3, EIF2AK4, EIF3E, EIF3M, EIF4A2, ELF3, EMC10, EMID1, EMP1, ENC1, EPCAM, EPN3, ERBB2, ERMP1, ERP27, ERRFI1, ESRRG, ESYT2, ETNK1, ETNK2, EYA1, EYA4, FABP5, FAM107A, FAM124A, FAM161A, FAM171A2, FAM217B, FBXO17, FBXO2, FBXO44, FGF13, FGF18, FHIT, FHL2, FLRT3, FMNL2, FOLR1, FOS, FOSB, FOXG1, FOXN1, FOXP1, FREM1, FREM2, FRMD4A, FRY, FUT8, FXYD1, GABRA1, GABRB2, GALK1, GALNT2, GALNT3, GALNT9, GARIN5A, GAS1, GAS2, GATA3, GBP1, GBP2, GCGR, GGT5, GIPC1, GJB2, GK5, GLRB, GLTP, GMDS, GOLM1, GPC4, GPR153, GPRC5A, GRAMD1A, GRAMD2B, GREP1, GRTP1, GSDMD, GSE1, GSTM2, GSTM4, GSTT2B, GTF2IRD1, GXYLT2, HAPLN3, HDAC7, HDAC9, HEBP1, HES1, HEY1, HIBCH, HIC2, HIF3A, HLA-C, HMGA2, HOMER2, HOOK2, HPN, HSBP1L1, HSPA2, HSPB8, HTRA1, ID1, ID2, ID3, ID4, IER2, IER5L, IFI44L, IGFBP4, IGFBP5, IGFN1, IGSF9, IL7, IMPDH2, INPP1, IQGAP2, IRF2BPL, IRS2, IRX2, IRX3, ISG15, ITGB1, ITIH5, ITM2B, ITM2C, ITPRID2, JUP, KANK4, KAT2A, KCNJ16, KCNN1, KDM4B, KHDRBS2, KIAA1217, KIF1A, KIF26B, KIFAP3, KLC3, KLF11, KLF4, KLF5, KLF6, KLHL14, KLK6, KLK8, KNDC1, KRT19, KRT7, KRTCAP3, KTN1, LAMB2, LAMC1, LAMP1, LDHA, LDOC1, LENG8, LGALS14, LGALS3, LGALS3BP, LGI2, LGMN, LGR4, LHFPL2, LIMCH1, LLGL2, LMOD1, LPAR6, LPCAT4, LPIN1, LRCH1, LRP4, LRRC23, LRRN3, LTBP3, LYPD6B, LZTS3, MACIR, MACROD1, MAML2, MAP2, MAP3K8, MAPK4, MARVELD3, MBP, MEIS2, MEOX1, METRNL, MGAT4B, MLLT6, MROH1, MT-ATP8, MT-CO1, MT-ND3, MT-ND4L, MT-ND6, MUC15, MUC20, MXRA7, MYADM, MYH14, MYO1E, MYO5B, MZT2B, N4BP2L1, NAALADL2, NAT14, NAV2, NCK2, NCOA7, NHERF2, NHSL3, NKAIN4, NMB, NME3, NOL4L, NOTCH3, NOX5, NPW, NPY1R, NR2F2, NR2F6, NR4A1, NR4A3, NTNG1, NTPCR, OCIAD2, OCLN, OPRK1, P3H4, P4HA1, P4HTM, PAFAH1B3, PAK1, PALM, PALMD, PARD3, PAX1, PAX9, PCED1A, PCMTD1, PDGFC, PDHA1, PDXK, PEAK1, PFKL, PFN2, PGAP6, PGGHG, PGM1, PIK3R1, PIM3, PINK1, PLD1, PLD3, PLK2, PLLP, PLOD1, PLPPR3, PLXNA2, PMAIP1, PNOC, POMC, PON2, PPFIBP1, PPL, PPP1R15A, PPP1R1C, PPP1R3B, PPP1R9A, PRR15L, PRR5, PRSS23, PRSS35, PRSS8, PRXL2B, PTN, PTPA, PTPN3, PTPRF, PTTG1IP, PXDNL, QPRT, RAB11B, RAB11FIP1, RAB25, RAB34, RASAL2, RASSF4, RBMS3, REV3L, RGL3, RHOBTB3, RND3, ROBO2, RORB, RPL22L1, RPL3, RPL31, RPL36, RPL37A, RPL38, RPL39, RPS29, RRP15, RTN4, S100A10, SAMD5, SATB1, SCD5, SCG5, SCN9A, SCRN2, SCX, SECISBP2L, SEMA3B, SEMA3C, SEPTIN6, SERBP1, SERPINB2, SERPINB7, SERTAD2, SH3BP5, SH3GLB2, SH3KBP1, SH3PXD2B, SHD, SHISA2, SHISA5, SIAH2, SIGIRR, SIPA1L2, SIX1, SIX2, SIX4, SKIL, SLC10A3, SLC16A11, SLC16A3, SLC19A2, SLC20A2, SLC22A17, SLC25A25, SLC25A4, SLC38A1, SLC39A2, SLC44A1, SLC44A2, SLC46A1, SLC4A4, SLC7A2, SMAD7, SMARCC1, SMTNL2, SNCA, SNTG2, SOBP, SOCS1, SOD3, SORBS2, SORCS1, SORL1, SOX4, SOX7, SPATA20, SPCS3, SPINT2, SPOCK1, SPPL2B, SPTB, SPTBN1, SRGAP3, SRSF5, SSBP3, SSBP4, ST14, STAC, STAP2, STAT6, STC1, STT3B, STXBP2, STXBP6, SULT1C4, SUN1, SYNE4, SYNM, SYTL1, TACSTD2, TCIM, TEAD3, TES, TGFB2, THBS1, TIMP2, TJP3, TLE1, TLE2, TLE5, TMC4, TMED4, TMEM106B, TMEM130, TMEM191B, TMEM205, TMEM256, TMEM259, TMEM265, TMEM37, TMEM41A, TMEM54, TMEM63B, TMEM8B, TMEM9, TNIK, TNMD, TNNI3, TNNT1, TNS3, TP53BP2, TPPP3, TRAF3IP2, TRDN, TRIB1, TRIM55, TSC22D4, TSHZ2, TSPAN12, TSPAN2, TSTD1, TTC17, TUBB4B, TUSC3, TXNIP, UBTD2, UNC119, UNC13B, UNC5C, UNC5D, UNC93A, UPF3A, USH1C, USP11, USP43, USP54, VIPR2, VPS37B, WDR72, WFDC2, WHRN, WNT11, WSB1, YPEL3, ZFHX3, ZKSCAN1, ZNF250, ZNF467, ZNF703, ZNF704, ZNF750

Column: 41467_2025_62523_MOESM11_ESM.xlsx-Fig_5a-g-Unnamed_12
Genes (1786): AAK1, ABCA1, ABCA2, ABCA5, ABCC1, ABCD1, ABHD4, ABL1, ABR, ACADL, ACADVL, ACAP1, ACBD5, ACBD6, ACHE, ACO1, ACO2, ACOT13, ACOT7, ACSL3, ACTA2, ACTG2, ACYP2, ADA, ADAM23, ADAMTS2, ADAMTSL3, ADARB1, ADARB2, ADCY9, ADD1, ADD3, ADGRB2, ADGRG2, ADGRG6, ADM, ADNP, ADPRHL1, ADRM1, AFAP1, AFAP1L1, AFAP1L2, AFF4, AFG3L2, AGPAT3, AHNAK, AIF1L, AJM1, AJUBA, AK4, AKAP11, AKIP1, AKIRIN2, AKR1B10, AKR7A2, ALCAM, ALDH2, ALDH3A2, ALDH5A1, ALDOA, ALDOC, ALKBH5, ALPK1, ALPK3, AMER2, AMMECR1, AMOTL1, ANAPC5, ANGPT1, ANGPTL2, ANGPTL4, ANKFY1, ANKIB1, ANKRD11, ANKRD12, ANKRD18A, ANKRD33B, ANKRD65, ANKS1A, ANKZF1, ANO9, ANXA2, ANXA7, AP1G1, AP2B1, AP2M1, APBB2, APC, APLP1, APLP2, APOBEC2, APOBEC3G, APOL1, APOL2, APRT, APTX, AQP5, ARAP1, ARCN1, ARFGAP3, ARHGAP21, ARHGAP23, ARHGAP26, ARHGAP28, ARHGAP42, ARHGAP5, ARHGAP6, ARHGEF10, ARHGEF12, ARHGEF3, ARHGEF4, ARHGEF40, ARID1B, ARIH1, ARK2C, ARL1, ARL14EP, ARL2, ARL4C, ARL6IP4, ARL6IP5, ARLN, ARMC10, ARPC2, ARRB1, ASB9, ASCL1, ASCL2, ASH1L, ASTN2, ASXL2, ATE1, ATF3, ATF7IP, ATG3, ATG4A, ATG4B, ATG9B, ATL2, ATMIN, ATN1, ATOSA, ATOX1, ATP10B, ATP11B, ATP1B1, ATP1B2, ATP2A2, ATP2C1, ATP5F1C, ATP5F1D, ATP5F1E, ATP5IF1, ATP5MC1, ATP5MC3, ATP5ME, ATP5MG, ATP5MJ, ATP5MK, ATP5PD, ATP5PF, ATP6AP2, ATP6V0B, ATP6V0C, ATP6V0D1, ATP6V0E2, ATP6V1A, ATP6V1C1, ATP6V1E1, ATP9A, ATR, B2M, B3GALNT2, B3GALT5, B4GALT1, BAG2, BAHD1, BAIAP2L1, BASP1, BCAP29, BCAP31, BCL10, BCL11B, BCL3, BCL9L, BCOR, BCORL1, BEGAIN, BEND5, BHLHE40, BHLHE41, BIRC6, BLTP2, BLVRA, BLVRB, BMP8A, BNIP2, BNIP3, BNIP3L, BOD1L1, BOLA3, BRD1, BRD2, BTAF1, BTG2, BTG3, BZW1, C12orf56, C12orf75, C14orf132, C14orf93, C1QL1, C1QTNF12, C1R, C1RL, C1S, C20orf204, C2CD4C, C4orf54, C5orf24, C6orf62, C6orf89, C8orf34, C8orf76, C9orf78, CA8, CA9, CABIN1, CACNA1I, CACNB4, CACTIN, CALM2, CALML3, CALR, CALY, CAMK1D, CAMSAP1, CAND1, CAPN2, CAPN7, CARD19, CARMIL1, CASTOR2, CBFA2T2, CBFA2T3, CBX4, CBX6, CCBE1, CCDC171, CCDC186, CCDC28B, CCDC3, CCDC50, CCDC8, CCDC80, CCDC85B, CCL2, CCL25, CCNG2, CCNL1, CCNQ, CCR10, CD164, CD1D, CD274, CD302, CD40, CD46, CD47, CD63, CD74, CD83, CD8A, CDC42EP4, CDC42EP5, CDC50A, CDH1, CDH23, CDH24, CDH3, CDH4, CDIP1, CDK2AP2, CDKL5, CDKN1A, CDKN1B, CDKN1C, CDKN2AIP, CEBPD, CEBPZOS, CEL, CELF2, CEP170, CEP250, CEP290, CEP68, CEP78, CFAP90, CFC1, CHCHD10, CHD2, CHD3, CHD4, CHD5, CHD6, CHMP1B, CHMP2A, CHMP5, CHP1, CHST15, CHST3, CIC, CILP, CIMAP1B, CISD1, CLEC1A, CLEC2L, CLIC4, CLIC6, CLK1, CLN5, CLN8, CLPX, CLSTN1, CLSTN3, CLTA, CLTB, CLTC, CMBL, CMC2, CMYA5, CNN3, CNOT1, CNOT12, CNOT6L, CNPPD1, CNTFR, CNTN3, COL11A2, COL12A1, COL14A1, COL16A1, COL17A1, COL19A1, COL27A1, COL4A1, COL4A2, COL6A1, COL6A2, COL6A3, COL8A2, COL9A2, COL9A3, COMMD3, COPE, COPZ2, COQ9, COX14, COX17, COX4I1, COX5A, COX5B, COX6A1, COX6B1, COX6C, COX7A2, COX7B, COX8A, CPEB2, CPEB4, CPNE1, CPNE5, CPT1A, CPXM2, CRABP2, CRELD1, CREM, CRYAB, CRYBG3, CRYL1, CSAD, CSMD3, CSNK1A1, CSNK1D, CSRP2, CST3, CSTB, CTNNA1, CTNNB1, CTSA, CTSV, CTTN, CUEDC1, CUX1, CWC15, CXCL12, CXCL16, CXXC5, CYB5R1, CYC1, CYCS, CYLD, CYP1B1, CYP26B1, CYP27A1, DACT1, DACT2, DAP3, DAPL1, DARS1, DBP, DCAF5, DCAF8, DCLRE1C, DDB2, DDR1, DDX17, DDX24, DDX3X, DDX41, DDX5, DEGS1, DENND2B, DENND4C, DENND5A, DEPDC7, DEPP1, DEPTOR, DGKZ, DHRS1, DHRS4, DIAPH2, DIP2B, DIPK1A, DIPK2A, DLG1, DLG5, DLGAP1, DLL4, DMRT2, DNAJB1, DNAJB4, DNAJB6, DNAJC1, DNAJC21, DNAJC5, DNASE1, DNASE2, DOCK10, DOCK11, DOCK7, DOK1, DPP6, DRAM1, DRAP1, DRC11, DSE, DSEL, DSP, DST, DUSP11, DUSP14, DUSP2, DUSP23, DYNC1H1, DYNC1I1, DYNC1I2, DYNC2I1, DYNLL2, DYNLT2B, DYSF, ECH1, ECHDC2, ECI1, EDF1, EFCAB14, EFHD1, EFR3A, EGFR, EGLN1, EGR1, EGR2, EGR3, EHBP1L1, EHD2, EIF4G3, ELFN1, ELK4, ELL, ELL2, ELOA, EMC2, ENAH, ENDOG, ENO1, ENOSF1, ENPEP, ENPP3, ENTPD8, ENTREP1, EP300, EPB41L3, EPHA1, EPHX1, EPN3, ERAP1, ERAP2, ERCC6L2, ERO1A, ESPN, ESYT2, ETFB, ETNK1, ETS2, ETV6, EVA1A, EVC, EVI5, EYA2, EYA4, FABP5, FAIM2, FAM107A, FAM120A, FAM162A, FAM163A, FAM168B, FAM169A, FAM199X, FAM20C, FAM217B, FAM219A, FAM229A, FAM50A, FAM53B, FAS, FASTK, FASTKD2, FBH1, FBLN7, FBXL15, FBXL8, FBXO2, FBXO25, FBXO42, FBXO6, FBXO9, FBXW5, FBXW7, FCHO2, FGD6, FGF11, FHIP2B, FIBIN, FKBP1A, FLNA, FLNB, FLOT1, FLVCR1, FLYWCH2, FMN1, FNBP1, FOS, FOSB, FOSL2, FOXC1, FOXG1, FOXK1, FOXN1, FOXN3, FOXO1, FOXO3, FOXP1, FRAS1, FRMD1, FRMD4A, FRMD8, FRZB, FTH1, FUCA1, FXR2, FZD6, FZD8, FZD9, G0S2, GAA, GABARAPL2, GABPA, GABRA1, GABRB2, GADD45A, GADD45B, GAK, GAL3ST3, GALNT11, GALNT17, GALNT2, GALNT9, GAMT, GAPDH, GAPVD1, GAS6, GBE1, GBP3, GCHFR, GDI1, GDNF, GEM, GFOD1, GGA1, GGA2, GGT5, GIPC3, GJB2, GLRX, GNA11, GNA13, GNB5, GNG11, GNG12, GNG7, GOLGA4, GOLGA8A, GOLGB1, GOLM1, GPBP1, GPC4, GPCPD1, GPER1, GPHN, GPI, GPLD1, GPR153, GPR35, GPRC5C, GPT2, GRAMD1B, GRAMD2B, GRINA, GSDMD, GSE1, GSPT1, GSTK1, GSTO1, GTF2A1, GTF2I, GTF2IRD1, GTF3C1, GUK1, GXYLT1, H2AC6, H2AJ, H2BC12, HAGH, HAGHL, HCFC1R1, HDAC11, HDAC4, HDGFL2, HECTD4, HEG1, HELZ, HERC1, HERC2, HERPUD1, HES1, HES3, HEXB, HEY1, HIBADH, HIC1, HIF1A, HIPK1, HIPK3, HIVEP1, HIVEP2, HK1, HLA-A, HLA-B, HLA-C, HLA-DMA, HLA-DMB, HLA-DPA1, HLA-DPB1, HLA-DQA1, HLA-DQB1, HLA-DQB2, HLA-DRA, HLA-DRB1, HLA-DRB5, HLTF, HMCES, HMCN2, HMG20B, HMGCL, HMGXB3, HOMEZ, HOOK1, HOOK2, HOOK3, HP1BP3, HPGD, HPS3, HR, HSBP1L1, HSD17B1, HSD17B14, HSD17B8, HSDL2, HSF4, HSPA4L, HSPB1, HSPB8, HSPG2, HTT, HUWE1, ICMT, IDI1, IER2, IER5, IFI27L2, IFI30, IFIT3, IFNAR1, IFNAR2, IFNGR1, IFNGR2, IFT27, IFT38, IGDCC4, IGF1R, IGFBP4, IGFBPL1, IGSF3, IKBIP, IL13RA1, IL15, IL1R1, IL20RA, IL27RA, IL32, IL6ST, ILRUN, IMP3, INA, INKA2, INPP1, INPP4A, INSIG1, INTS6, IQSEC1, IQSEC3, IRF1, IRF2, IRF2BP2, IRF6, IRS4, IRX6, ITGAV, ITGB1, ITGB5, ITM2B, ITM2C, ITPKC, ITPR2, ITSN2, JAG2, JAK1, JARID2, JCAD, JPT2, JUN, JUNB, KANK4, KANSL1L, KAZALD1, KBTBD11, KBTBD2, KCNB2, KCNC3, KCNC4, KCNH1, KCNIP3, KCNJ5, KCNN3, KCNQ4, KCTD1, KCTD20, KDM2A, KDM3A, KDM4B, KDM4C, KDM5C, KDM6B, KGD4, KHDRBS3, KIAA1217, KIAA1549, KIF12, KIF19, KIF1A, KIF1C, KIF26A, KIF26B, KIF3A, KIRREL2, KLC3, KLF10, KLF2, KLF3, KLF7, KLF9, KLHL13, KLHL21, KLHL36, KLK10, KLK7, KLK8, KMT2C, KNDC1, KREMEN1, KREMEN2, KRT2, KTN1, L3MBTL4, LAGE3, LAMA5, LAMB1, LAMC1, LAMP1, LAMP2, LANCL1, LARGE2, LARP1, LAYN, LDHA, LENG9, LEPR, LGALS1, LGALS3BP, LGALS8, LGR4, LHFPL6, LHPP, LIFR, LIMA1, LIMCH1, LIMK2, LIMS1, LMAN1, LMNA, LNPK, LONP2, LONRF1, LPAR6, LPCAT1, LPIN1, LPIN2, LRRC1, LRRC17, LRRC8B, LRRFIP1, LRRN3, LSM1, LSS, LTB4R, LTBP1, LTBP3, LUZP1, LY75, LYPLA2, LYSMD3, M6PR, MACO1, MAD1L1, MADD, MAF, MAGI2, MAN2B2, MAP1LC3B, MAP3K14, MAP3K2, MAP7D2, MAPK4, MAPK6, MAPK8IP3, MAPKAPK2, MARCHF6, MARCHF7, MARCKS, MAST1, MAST4, MBNL2, MCF2L, MCRIP2, MDH1, MDM2, ME1, MED13, MED13L, MED15, MED21, MED27, METTL26, METTL9, MFSD12, MGMT, MGST2, MGST3, MICAL3, MICALL2, MICU2, MIDEAS, MIDN, MIF, MIMS1, MINK1, MISP3, MKNK2, MLLT6, MLXIP, MMP16, MMP24OS, MNAT1, MNMIP1, MNT, MOB2, MOCS2, MON2, MOV10, MPC1, MPC2, MPPE1, MPV17, MPZL2, MROH1, MRPL14, MRPL27, MRPL32, MRPL33, MRPL41, MRPL57, MRPS28, MSRB2, MT-ATP6, MT-ATP8, MT-CO1, MT-CO2, MT-CO3, MT-CYB, MT-ND1, MT-ND3, MT-ND4, MT-ND4L, MT-ND5, MT-ND6, MT1X, MTCL1, MTHFR, MTMR1, MTSS2, MTUS1, MUC20, MXD4, MYC, MYO15B, MYO1C, MYO1E, N4BP1, N4BP2L1, N4BP2L2, NAA20, NAA38, NAGA, NAGK, NAMPT, NBR1, NCBP3, NCDN, NCF1, NCKAP1, NCKAP5L, NCOA7, NCOR2, NCS1, NDRG2, NDUFA1, NDUFA2, NDUFA3, NDUFA6, NDUFA7, NDUFA8, NDUFAF5, NDUFB1, NDUFB2, NDUFB3, NDUFB5, NDUFC1, NDUFS1, NDUFS7, NECAB3, NECTIN1, NEK9, NEO1, NET1, NETO2, NEU3, NEURL2, NF1, NFAT5, NFE2L1, NFE2L2, NFE2L3, NFIA, NFIC, NFIL3, NFIX, NFKB1, NFKB2, NFKBIA, NFKBID, NHERF2, NHS, NIBAN1, NINJ1, NIPA1, NISCH, NKAIN4, NLGN1, NMT1, NMUR2, NOAZFP, NOL3, NOTCH1, NOTCH2, NOTCH3, NOXA1, NPLOC4, NPNT, NPPC, NR3C1, NR4A1, NRARP, NRBF2, NRCAM, NRIP1, NRIP3, NSD1, NSFL1C, NSMAF, NT5C2, NT5DC1, NTF4, NTNG1, NUDT22, NUFIP2, NUP188, NUP214, NUPR1, NXN, NYNRIN, OAT, OAZ1, OBSL1, OCEL1, OLFM1, OPTN, ORAI3, ORC4, OSBPL3, OSBPL8, OST4, OSTF1, OTULIN, OXCT1, OXR1, P4HA1, P4HA2, PACSIN2, PACSIN3, PAFAH1B1, PAK1, PAK2, PALMD, PALS1, PAPLN, PARD6A, PARP10, PARP14, PARP4, PASK, PAX1, PAX9, PCCA, PCDH19, PCMTD1, PCNX1, PCSK6, PCYT1A, PCYT1B, PDE10A, PDGFA, PDHA1, PDK1, PDK3, PDK4, PDLIM1, PDLIM7, PDPK1, PDXK, PDXP, PDZD2, PDZD7, PEDS1, PEG10, PELI1, PEMT, PEX2, PFKFB3, PFKFB4, PFKP, PGAM1, PGF, PGGHG, PGK1, PGM1, PHC3, PHF10, PHF11, PHF20L1, PHF21A, PHKA1, PHKB, PHLDA3, PHTF2, PIAS1, PIAS2, PIEZO1, PIEZO2, PIK3C2A, PIK3CA, PIK3IP1, PIK3R1, PIK3R2, PIK3R3, PIKFYVE, PIM3, PINK1, PIP4K2A, PIR, PITHD1, PITRM1, PJA2, PKM, PKNOX2, PKP4, PLA2G12A, PLAAT1, PLAAT4, PLCD1, PLCE1, PLD2, PLD5, PLEC, PLEK2, PLEKHA1, PLEKHF2, PLEKHH3, PLGRKT, PLIN2, PLK5, PLOD1, PLOD2, PLP1, PLPP2, PLPP3, PLS3, PLTP, PLXDC1, PLXNA1, PLXNA3, PNCK, PNKD, PNMA8A, PNMA8B, PNRC1, PNRC2, PODN, POFUT4, POLDIP2, POLR2A, POLR2L, POMP, POMT2, PPARGC1A, PPARGC1B, PPCS, PPFIA1, PPFIA4, PPIC, PPM1A, PPME1, PPP1CB, PPP1R10, PPP1R15B, PPP1R2, PPP1R3D, PPP1R7, PPP1R9B, PPP2R1A, PPP6R2, PRDX2, PRDX5, PRH1, PRICKLE3, PRKAA2, PRKAR1A, PRKAR2A, PRKCZ, PRKG1, PRKX, PRNP, PRPS2, PRPSAP1, PRR14, PRR14L, PRRC2A, PRRG4, PRSS16, PRSS8, PRXL2A, PSAP, PSD2, PSIP1, PSMA1, PSMA2, PSMA3, PSMA5, PSMA6, PSMA7, PSMB1, PSMB10, PSMB11, PSMB2, PSMB3, PSMB4, PSMB5, PSMB6, PSMB8, PSMB9, PSMC1, PSMC2, PSMC4, PSMC6, PSMD1, PSMD10, PSMD11, PSMD12, PSMD2, PSMD3, PSMD7, PSMD8, PSME2, PTCHD1, PTEN, PTGER2, PTGES, PTH1R, PTN, PTPA, PTPN1, PTPRD, PTPRF, PTPRJ, PUM1, PXK, PXN, QSER1, RAB14, RAB1A, RAB21, RAB22A, RAB24, RAB3IL1, RAB42, RABGGTA, RAC1, RAD23A, RAI1, RAI14, RALGAPA2, RANGAP1, RAP1B, RAPGEF1, RASA3, RASD1, RASEF, RASSF4, RASSF5, RAVER2, RB1, RBBP6, RBBP8, RBBP9, RBFA, RBL2, RBM5, RBMS3, RBPMS, RC3H1, RCL1, RCOR1, RCOR3, REEP5, REL, RELB, REST, RETREG1, RETREG2, RGS12, RGS14, RGS7, RGS9, RHBDD2, RHBDL1, RHOB, RHOBTB3, RHOC, RHOQ, RHOT1, RHPN2, RIC1, RIGI, RIMOC1, RING1, RIOK3, RIPOR1, RIPOR2, RIPOR3, RLF, RMP64, RNASE7, RNASEK, RNF114, RNF149, RNF181, RNF187, RNF213, RNF217, RNF34, RNF43, RNMT, ROBO1, ROBO2, ROGDI, ROMO1, RORA, RPS6KA3, RPS6KA6, RRAGD, RRAS, RRBP1, RREB1, RSAD1, RSRP1, RTBDN, RTL8C, RTL9, RTN4RL1, RTN4RL2, RUBCNL, RUNX1, S100A14, S100A8, SAA1, SACK1B, SAMD1, SAMD11, SAP18, SARM1, SAT1, SAV1, SBF2, SCAF11, SCARB2, SCD, SCLT1, SCN4B, SCO2, SCP2, SCRN1, SCX, SDHB, SDHD, SDK1, SEC16A, SEC61A1, SEC61G, SEMA3F, SEMA4B, SEPTIN5, SEPTIN7, SEPTIN8, SERINC2, SERPINB6, SERPINB9, SERPINF1, SERTAD1, SESN1, SESN2, SESN3, SETBP1, SETD2, SETD5, SETD7, SETX, SFMBT2, SGPL1, SH3BP1, SH3BP5, SH3GL3, SH3PXD2A, SH3PXD2B, SH3RF3, SHD, SHE, SHFL, SHISA2, SHROOM2, SIDT2, SIRT2, SIX1, SIX4, SKI, SKIC8, SKP1, SLAIN2, SLC12A2, SLC15A1, SLC16A10, SLC16A3, SLC17A8, SLC18B1, SLC1A4, SLC20A2, SLC22A23, SLC25A11, SLC25A22, SLC25A29, SLC25A4, SLC27A6, SLC33A2, SLC35F3, SLC35F5, SLC36A1, SLC38A1, SLC38A2, SLC38A6, SLC39A3, SLC39A8, SLC44A3, SLC46A1, SLC46A2, SLC50A1, SLC66A2, SLC6A3, SLC6A8, SLC9D1, SLCO2A1, SLCO5A1, SLIT3, SLK, SLMAP, SMAD2, SMAD3, SMAD5, SMAD9, SMARCA1, SMARCA2, SMDT1, SMG6, SMIM10, SMYD2, SNAP29, SNAPC1, SND1, SNN, SNORC, SNX1, SNX19, SNX29, SOBP, SOD1, SOD3, SON, SORBS2, SORCS2, SOS1, SOS2, SOWAHA, SOX18, SOX7, SPATS2, SPATS2L, SPCS2, SPEN, SPHK1, SPIRE1, SPOCK1, SPOCK2, SPPL2A, SPRED2, SPRYD7, SPTAN1, SPTBN1, SPX, SQSTM1, SRA1, SREBF1, SRGAP2, SRGAP2B, SRGAP2C, SRGAP3, SRPRA, SRRM2, SRSF5, SSH1, SSPN, SSX2IP, ST8SIA2, STAM2, STAP2, STARD10, STARD9, STAT2, STAT3, STAT5A, STAT6, STAU1, STC1, STEAP2, STK39, STON2, STOX2, STX16, STX6, SUB1, SUCO, SUDS3, SUGP2, SULT1A1, SUPT6H, SUSD6, SYBU, SYK, SYNDIG1, SYNE1, SYNE4, SYNGR2, SYNM, SYNPO2, SYNRG, SYTL1, TACC2, TANC2, TAP1, TAP2, TAPBP, TARBP1, TASOR2, TAX1BP1, TBATA, TBC1D14, TBC1D23, TBC1D24, TBC1D2B, TBC1D5, TCAF1, TCEA2, TCF25, TEF, TENM3, TENT4A, TERF2IP, TEX2, TFPI2, TGFBR3, TGFBR3L, TGOLN2, THBS1, THY1, TIMMDC1, TJP2, TLE3, TLE5, TLK1, TLN1, TLN2, TM7SF3, TMA7, TMBIM6, TMC6, TMEM130, TMEM131, TMEM131L, TMEM175, TMEM185A, TMEM191B, TMEM192, TMEM255A, TMEM259, TMEM26, TMEM271, TMEM41A, TMEM41B, TMEM63B, TMEM70, TMEM9B, TMF1, TMTC3, TNFAIP2, TNFRSF14, TNFRSF1A, TNIP2, TNKS2, TNRC18, TNS1, TNS3, TOB1, TOM1L2, TOMM34, TP53AIP1, TP53I3, TP53INP1, TP53INP2, TP63, TPBG, TPD52, TPI1, TRAF3, TRAK1, TRAPPC10, TRAPPC12, TRAPPC3, TRH, TRIB1, TRIM22, TRIO, TRIOBP, TRIP10, TRIP11, TRIP12, TRIP6, TRPT1, TSC2, TSC22D1, TSC22D2, TSC22D3, TSEN34, TSLIG3A, TSPYL1, TTC19, TTC3, TTYH2, TUB, TUBGCP2, TWF1, TXLNA, TXLNB, TXN, TXNIP, TYMP, UBA3, UBA7, UBAC1, UBASH3B, UBC, UBE2M, UBE2Q2, UBE3C, UBE4A, UBL5, UBR4, UBTF, UBXN2A, UBXN6, UFD1, UHMK1, ULK1, UNC119, UNC80, UNC93A, UNKL, UPF1, UQCR10, UQCR11, UQCRB, UQCRC2, UQCRQ, USF3, USP20, USP46, USP54, USP8, USP9X, UST, UTF1, UTRN, UVRAG, VAMP2, VAMP8, VAPA, VAPB, VASH2, VAV3, VCAM1, VCF1, VCL, VCP, VDAC2, VEGFA, VIPR2, VPS13A, VPS13C, VPS35, VPS41, VPS53, VWA3B, VWCE, WARS1, WASF2, WBP1L, WDR1, WDR25, WDR37, WDR59, WNK1, WNK2, WRNIP1, WSB1, WSCD1, WWC3, XPA, XPOT, XYLT2, YBX3, YES1, YPEL5, YY1, ZBED2, ZBTB20, ZBTB25, ZBTB4, ZBTB7A, ZC3H12A, ZDBF2, ZFAND2B, ZFAND5, ZFHX4, ZFP36, ZFP36L1, ZFYVE16, ZFYVE21, ZHX1, ZMAT3, ZMIZ1, ZMYM2, ZMYM3, ZNF10, ZNF106, ZNF160, ZNF217, ZNF292, ZNF395, ZNF469, ZNF516, ZNF518B, ZNF655, ZNF703, ZNF750, ZNF836, ZNRF1, ZSCAN1, ZSWIM6, ZYX, ZZEF1

Column: 41467_2025_62523_MOESM11_ESM.xlsx-Fig_5a-g-Unnamed_15
Genes (543): AAK1, ABHD14B, ABHD17C, ABLIM1, ACP5, ACTA2, ACTG2, ACTN1, ACTN4, ADGRG2, ADM, AEBP1, AFAP1L2, AHNAK, AK4, ALCAM, ALDH1B1, ALDH2, ALDOA, AMOTL1, ANK3, ANXA2, ANXA4, ANXA5, ANXA8L1, APBB2, APLP2, APOE, APP, AQP3, ARHGAP24, ARID5B, ARL6IP5, ARLN, ARPC2, ARRDC4, ARSJ, ASS1, ATF3, ATP6V0E1, B2M, BACE2, BCAM, BCAR3, BCL11A, BCL3, BCL6, BEND5, BEX2, BHLHE40, BLCAP, BLVRB, BST2, BTG1, BTG2, BTG3, C1S, C21orf91, CA9, CACNB4, CALD1, CALML3, CAMK1D, CAV2, CAVIN1, CBR1, CCBE1, CCDC3, CCL19, CCL2, CCL21, CCL5, CCN1, CCN2, CCND1, CCND2, CD47, CD63, CD9, CDH1, CDH3, CDKN1A, CEBPD, CEL, CFB, CGNL1, CH25H, CISD1, CLDN1, CLTA, CNTN3, CNTNAP2, COL12A1, COL16A1, COL3A1, COL4A1, COL4A2, COL4A5, COL4A6, COL8A2, COMMD3, COPZ2, CPE, CPXM2, CREB3L1, CRYAB, CRYZ, CSRNP1, CSRP2, CYBRD1, CYP1B1, DAPL1, DDB2, DDIT3, DDIT4, DDR1, DHRS7, DKK3, DLG1, DLK2, DMKN, DMRT2, DRAM1, DSE, DSG2, DST, DUSP1, DUSP2, DUSP22, DUSP6, ECE1, EFEMP1, EFEMP2, EGFR, EGR1, EGR2, EGR3, EHD2, EIF1, EMP3, ENAH, ENO2, ENTREP1, ESPN, ETHE1, ETS2, EVA1A, EYA4, FAM124A, FAM162A, FAS, FAT1, FAT2, FBXO2, FBXO32, FCGRT, FGF9, FHIT, FHL2, FHL3, FILIP1L, FLRT3, FMN1, FN1, FOS, FOSB, FOSL2, FOXO1, FRMD6, FRZB, FST, FTH1, FXYD1, FXYD3, G0S2, GADD45A, GADD45B, GAL3ST3, GAS1, GBP1, GCNT1, GJA1, GJB2, GJB6, GPC1, GPC6, GPNMB, GPR37, GPR87, GRAMD2B, GRINA, GSN, GSTO1, GUCY1A2, GXYLT2, HACD4, HCFC1R1, HES1, HIF1A, HIVEP3, HLA-A, HLA-B, HLA-DQA1, HLA-DQB1, HLA-DRA, HLA-DRB1, HLA-DRB5, HLA-E, HOMER2, HOOK2, HPGD, HS3ST1, HSBP1L1, HSD17B8, HSPB1, HSPB8, HSPG2, HTRA1, ID1, IER2, IER3, IFI27L2, IFI30, IFITM2, IFITM3, IFNGR1, IGF1, IGFBP2, IGFBP4, IGFBP7, IKBIP, IL13RA1, IL1RAP, IL32, IL34, IL6ST, INPP1, IRF2BP2, IRF6, IRX6, ISOC1, ITGA2, ITGA3, ITGA6, ITGAV, ITGB4, ITM2B, JAG2, JAK1, JUN, JUNB, KDSR, KHDRBS2, KHDRBS3, KIAA1217, KITLG, KLF10, KLF6, KLHL13, KLK8, KREMEN2, KRT13, KRT15, KRT17, KRT19, KRT5, KRT6A, LAMA5, LAMB3, LAMC2, LAMP2, LAYN, LDHA, LEPR, LGALS1, LGALS3, LGALS3BP, LHFPL6, LIMA1, LMNA, LMO2, LOXL4, LPAR6, LRIG3, LRRN3, MAF, MALT1, MAML2, MAP3K7CL, MARCKS, MBNL2, MCAM, MCC, MCTP2, ME1, MFAP4, MICALL2, MMP10, MMP14, MORC4, MPZL2, MSRB2, MT-ATP8, MT-CO1, MT-CO2, MT-CO3, MT-CYB, MT-ND1, MT-ND2, MT-ND3, MT-ND4, MT-ND4L, MT-ND5, MT-ND6, MT1X, MT2A, MTSS1, MTUS1, MXRA7, MYBPC2, MYC, MYH9, MYL12B, MYL7, MYL9, MYOF, MZT2A, NABP1, NAV2, NAV3, NCKAP5, NCS1, NDFIP2, NDRG1, NECTIN1, NFE2L1, NFE2L2, NFIA, NFIB, NFIC, NFIL3, NFIX, NFKBIA, NIFK, NKAIN4, NOL3, NPC2, NPNT, NPPC, NR4A1, NRARP, NRBF2, NTF4, NTNG1, NUAK2, NUDT14, NUPR1, OGFRL1, OPTN, OSMR, P3H2, PALLD, PAMR1, PARM1, PAX9, PCBD1, PCDH19, PDCD4, PDE4D, PDE7A, PDGFA, PDLIM1, PDLIM4, PDPN, PDZD2, PENK, PFDN5, PFKFB3, PGF, PHLDA1, PHLDA3, PHLDB2, PHYHIPL, PIK3R1, PLEC, PLOD1, PLP2, PLS3, PMEPA1, PMP22, PNCK, PNRC1, POLR1D, POSTN, PPDPFL, PPP1R13L, PPP1R15A, PPP2R2C, PRNP, PROSER2, PRPS2, PRSS23, PRSS35, PSMB8, PSMB9, PSME1, PTGDS, PTGER3, PTGES, PTN, PYCARD, RAB13, RAB38, RAB4A, RAI14, RASSF6, RBBP8, RBMS3, REEP2, RELB, RETREG1, RGS9, RHBDD2, RHOB, RHOBTB3, RHOC, RNF144B, RORA, RPL36, RPL36AL, RPLP1, RPS27, RPS28, RRAS, RTL8C, RUNX1, S100A10, S100A11, S100A14, S100A16, S100A2, SACK1B, SAT1, SEMA3F, SEMA4B, SEPTIN7, SERPINE1, SERPINF1, SERTAD1, SESN3, SFN, SGK1, SH3BP5, SIAH1, SIX1, SLC12A7, SLC15A1, SLC27A6, SLC2A1, SLC38A1, SLC38A2, SLC38A4, SLC4A4, SLITRK4, SMARCA2, SMIM29, SMPDL3A, SNTG1, SOCS3, SP100, SPARC, SPOCK2, SQSTM1, SSR3, ST14, ST6GALNAC2, STAT2, STAT3, STING1, STK38L, STOM, STXBP6, SUGCT, SYBU, SYK, SYNGR2, SYNPO, SYNPO2, TAGLN, TAP1, TAPBP, TCEA3, TCEAL9, TENM2, TGFB1, TGFBI, TGFBR2, TGFBR3L, THY1, TIMP1, TM7SF3, TMEM158, TMEM176A, TMEM176B, TMEM35B, TMEM59, TMSB10, TMSB4X, TNC, TNFRSF12A, TNFRSF14, TNFRSF1A, TNFSF10, TNNT1, TNS2, TOMM7, TP63, TPM2, TPT1, TRAM1, TRIB1, TRIM29, TRIM55, TRIP6, TSPAN4, TSPO, TXNIP, UBC, VASN, VAV3, VCAM1, VEGFB, VGLL4, VWA1, WASF2, YBX3, ZBED2, ZC3H12A, ZFP36, ZFP36L1, ZFP36L2, ZNF521, ZYX
